Paper: PMC12888383
Gene lists read by software from the paper's tables and supplementary files (Rummagene). Names were converted to human gene symbols, whatever the organism studied; row order is not kept.

Column: ofaf810_supplementary_data.docx-0-Short_name
Genes (18): CCL3, CCL4, CRP, CSF3, EGF, ICAM1, IGFBP3, IL10, IL1B, IL1RN, IL2, IL6, LBP, SELL, SELP, TNF, TPO, VEGFA
